Paper: PMC5788871
Source: Rummagene, which extracts columns of genes from supplementary tables. Genes are given as human symbols even where the study used another organism, and not in the table's order.

Column: SCT3-7-210-s001.docx-1-Gene
Caption: Supporting Information  Click here for additional data file
Genes (23): AIPL1, ALDH1A3, BEST1, BMP4, CRX, LHX2, MITF, OTX2, PAX6, PMEL, POU5F1, PRDM1, PRNP, RAX, RCVRN, RDH5, RPE65, SIL1, SLC4A2, TIMP3, TTR, TYR, VSX2
